Paper: PMC11645280 (part 3 of 3)
Gene lists read by software from the paper's tables and supplementary files (Rummagene). Names were converted to human gene symbols, whatever the organism studied; row order is not kept.

Column: 41591_2024_3354_MOESM9_ESM.xlsx-Blood_DEGs_COVID_vs_LRTD-gene
Genes (1256): RFFL, SLC14A1, VPS37B, STMN1, CYREN, IER2, ADD2, FBXL13, SMC4, ATP6V0E1, PITPNC1, MOSPD1, B4GALT1, HNRNPA3, HEPACAM2, UROD, MAP4, ZNF844, GRK5, E2F2, LST1, MPP7, ZFAND5, RHBDD1, SRPK2, BST1, SH3RF3, AMBRA1, SERPINA1, FGD4, GADD45B, SRSF7, KDM3A, ITM2B, YPEL3, CPD, SRGAP2C, PTK2B, PPP2R5A, DNAJA1, PITPNA, CALR, ALAS2, LRMDA, PLAC8, DYRK1A, EGR1, PHACTR1, RAP1GAP2, CD96, PLBD1, KDM4B, EXT1, DOCK4, SLC4A1, LRP10, URI1, JARID2, TOMM7, CSNK1A1, PHACTR4, PRKDC, NDUFS5, SLC6A9, TERF2IP, RASGRP1, GZMH, NKG7, ANKRD9, EIF4G3, LTF, FAM117A, MPP1, SP140, TNFAIP3, SRRM2, KIF11, TBL1XR1, ABTB1, TNRC6B, CASP4, MLXIP, ARL4A, C1GALT1, BCL6, GABARAPL1, VAV3, CALCOCO1, BIN2, TCP1, TCP11L2, TPM4, ZBTB20, TAFA2, RCOR3, RHOH, DNAJB1, SPTB, ATG14, IDS, MYCBP2, PCMT1, GPHN, ABCC4, MMP9, PDIA6, LAPTM5, MINPP1, TEX14, BHLHE40, HNRNPDL, LGR4, GAB1, RANBP9, PDCD10, SEPTIN6, CD59, DENND1A, CARD11, DPYD, TSPO, STRADB, PPP3CC, C12orf57, ARHGAP30, FECH, STXBP2, MICAL3, CAMK1D, ATP13A3, IL1R2, RICTOR, RUNX1, TPM3, CDKN1B, ENOSF1, SLC25A37, BTRC, MXI1, ANKS1A, IL18R1, AGPAT4, USP6NL, PTGES3, SLC3A2, HNRNPC, MASTL, PHTF2, ZDHHC20, RETN, PPFIA1, MARK3, ACSL1, DDX3X, CD247, UBE2G1, SYNE1, ABCB1, IL32, GUK1, TLE4, DCAF6, TMEM245, CNOT6L, NAIP, ZNF429, CD36, LCN2, SYNCRIP, KLF1, ACSL6, FYN, AHNAK, FOS, ANKRD36C, CD74, PLIN2, GZMB, FCRL3, IFITM3, LRRFIP1, MYO1F, CEMIP2, SLC1A3, SAMD4B, C12orf75, NKTR, HELLS, CYP4F3, KMT2C, PBX3, ULK1, RGS2, CYRIA, SEC14L1, SPIDR, SAP30, CD69, AKAP9, CHD3, ATG2B, MAP4K4, FGL2, CALM1, ZNF292, JAK3, A2M, TNS1, SMC5, PRMT2, XRN1, MCTP2, TBXAS1, PFKFB4, SLC49A4, OXCT1, DYRK3, EEF1G, HSPD1, EIF4A3, KDM5B, STX8, PTPRJ, USP7, GALNT10, ARG1, RAPGEF1, CLIC2, TSC22D3, SLC2A3, DOCK8, CYRIB, REXO2, HNRNPU, CHST11, VPS13A, CRIP1, DBF4, NCAPG, ST3GAL1, CD99, PCMTD1, ZGRF1, ARPC2, GYPA, GEN1, CPQ, RANBP10, POLE, ATP6V1B2, STRN3, NEDD9, DEK, S100A12, REL, USP33, AGO2, MDFIC, ATP6V0C, RSRP1, UBQLN1, NCALD, TTC39C, PLCG2, SEL1L3, PIK3CB, UBE2B, GPI, NFIX, NSA2, STAT4, TMSB10, SLC40A1, NLRP3, CYBRD1, GBE1, FNDC3A, PPOX, TAOK1, NT5C3A, GBP2, SETBP1, LDHB, ENO1, TSPO2, CCND2, HNRNPH3, HSPA1B, H3-3A, RNF217, KNL1, SLC45A4, HSPE1, MBOAT2, UBE2H, AKAP8L, NIBAN1, FOSB, DDI2, EEF1B2, RYBP, RAPGEF2, GNPTAB, YWHAZ, CDC42BPA, EML4, UPP1, SAT1, TMEM87A, ANK1, FRMD4A, LRRC8A, GCLC, ASB3, IFITM2, MMP25, VPS8, SORBS1, SLC4A7, BSDC1, BZW2, SSH2, HIP1, RAB18, IL15, BCAS3, BPGM, PNP, HIF1A, UBA2, OPTN, RAD51B, STOM, NCKAP1L, SLC7A5, BTAF1, ATG2A, CENPK, S100B, SPATA6, MAP4K5, MAN2A1, MAX, DNM1L, NLRC5, SLC25A39, HADHB, GRB10, OLFM4, SMYD3, PROK2, NIN, LRCH1, HECTD4, CFL1, GTSE1, MKI67, LSP1, PFKFB2, KIF2A, HIVEP2, PTMS, ZNF638, VPS13C, ETV6, GBP5, SRP14, PRKAG2, RHD, SLC2A1, H2BC15, UBC, SQLE, BLTP1, MACO1, MCOLN2, HSPA8, CAPZA1, GAPDH, YPEL4, MAN1A1, MED13, KLRC2, CDC42SE2, SOD1, UBR4, PPP1R3B, ZRANB1, SCAF4, TBC1D22B, C9orf72, SNTB1, COTL1, RHCE, PACS1, BPI, STK10, TOX, CASC3, MFHAS1, KDM6A, PFN1, PRP4K, FRYL, STK17B, PNN, JAZF1, PTMA, NABP1, TXK, AFF1, TRA2A, DHX34, ADD3, MAP3K5, KLRF1, ITK, FLI1, XPO1, YME1L1, CCDC88C, DCK, LRRFIP2, RILPL2, CYLD, CUX1, WWC3, CDC27, CDK6, PIK3CD, ACTB, SLC22A15, SORL1, EIF4B, BAZ1A, MAP2K3, ARF1, TRA2B, CAPZA2, ASPH, LGALS1, PLEKHA2, EIF2AK1, CAB39, SLC35F1, SNX13, H1-0, SELL, IFI16, HDGF, FAU, AKAP13, ALDH1A2, EZH2, KCNJ15, DIP2A, FXR1, DNAJB14, P2RY13, FBXO11, XYLT1, GLRX5, CCND3, AKAP10, DNAJC1, ALCAM, SAMSN1, CSGALNACT2, BRD8, PPM1L, HEMGN, HIPK1, IL17RA, DOCK2, CAND1, CD53, EXOC6, USP9Y, FBXO9, ESYT2, INPP5D, CCDC47, ACSS2, NEK7, SREBF2, FBXO33, TRERF1, NASP, KIF14, APOLD1, NME2, NSD2, NUP58, HIPK2, CORO1A, CCNK, ARRDC3, KEL, ADGRE5, TXN, CA2, IRF2BP2, PTPN2, RNF213, PSME4, HSPA13, CD8A, FBXL17, TXNDC11, MTMR3, S100A6, LNX2, RGCC, FBXL5, TES, NR6A1, UBA52, THEMIS, MT2A, HCLS1, NUCLEOLIN, EPN2, KLRC3, NDRG1, TUT4, GCA, RAB6B, VNN1, CADM1, SKAP2, MED15, ADSS2, GSAP, ZBTB38, LPP, LRBA, KCNQ5, FIS1, RASA3, FHDC1, DDIT4, TAB3, SEMA4D, RSAD2, ANKRD36, BIRC3, EVL, HSPH1, NPL, FCHO2, NFKBIZ, S100A11, PAG1, CR1L, EZH1, CYBB, QSOX1, FNBP1, RBX1, ARB2A, MOB3A, NCOA4, DENND4C, YWHAE, PRKACB, IL18RAP, DSTYK, RXRA, IFNG, RLF, KIAA0825, PPP6R3, KAT2B, SIPA1L1, BATF, ZFP36L1, ZCCHC17, PIK3R5, LDHA, CDC42EP3, PSME2, RRM2, DMXL2, DENND4A, STX2, MORF4L2, C9orf78, DCAF8, ZDHHC19, CYFIP2, DIAPH3, CLEC2D, CAMK2D, JUNB, GYPC, HSP90AA1, KMT2A, SLC15A4, HILPDA, PCNA, ARID5B, ADAM17, CDADC1, ZCCHC8, HCK, MCTP1, TOR1AIP2, TBC1D15, FBXO34, RFX3, AGTPBP1, CEBPB, KLRK1, CAP1, PRRC2B, BARD1, KLF12, NACA, CBLB, SAMHD1, HPCAL1, NFKB1, NFXL1, GPBP1, PRKCB, TRAK2, PPP3R1, FAM13A, NOP10, RBM3, MS4A4E, PPARG, KIDINS220, PADI4, KLF2, EMB, H2BC5, NEIL3, KIF4A, CYB5R4, NGLY1, NAP1L4, SLC16A6, CNTRL, RAB1A, HMGB2, PREX1, KIAA0232, PHF21A, SELENOK, STK38, EIF4A1, PNRC1, ODC1, GAB2, UIMC1, NEDD4L, SMIM1, TOP1, CD163, IGF1R, AKNA, WWOX, AOAH, IFNAR2, GPAT4, SIK3, HLA-B, MED25, SMCHD1, FCGR3A, UBAP1, MORC3, KLF3, UBN2, AGO3, PRKCA, MYL6, EPB41, CTSD, SERBP1, NPM1, TLCD4, SAE1, GALM, CD52, AMD1, STXBP5, CPOX, GABARAP, H1-2, EEF1D, NCAPG2, APLP2, FBXO7, RIPOR2, POLQ, ADK, FRMD3, LGALS3, SELENOT, MACF1, PRKCQ, CTNND1, UBE2J1, SPECC1, STAM, IFI27, S100A9, ARHGEF3, CCSER2, SYNE2, CD2, SNX29, TAGLN2, NCOA3, XPR1, CD177, CLIC3, SCFD2, HLA-DPB1, SUCO, SLC22A4, NR3C1, CD302, PHF20L1, SLC44A1, MAPK14, SMAD3, FYB1, CRYBG1, ADIPOR2, NAP1L1, SLC39A11, SFMBT2, SMAP2, WIPF1, JUND, KLHL2, TESC, PDE4D, EGLN1, ID2, ETS1, AHSP, HLA-C, GBF1, SLC8A1, H1-4, CANX, CCS, TNFSF13B, TMEM59, TOP2B, MAML2, ATP6V1C1, PCBP3, CTSC, HLA-E, RHAG, CBL, PIM1, ERLIN1, LPIN2, IL1R1, UTY, IL1RAP, PBX1, SH2D1A, R3HDM4, ADAM19, RASA2, ATAD5, ATG4A, TAL1, STK17A, MYO9B, PTPRC, MAP3K8, CKAP4, ELL, TFR2, SCMH1, CYTIP, MIF, PDE3B, SHCBP1, STAG2, TMA7, XRCC5, LTBP1, FTH1, TCF4, MIMS1, CST7, NOP53, RCL1, TMSB4X, PARP8, TOB1, ALAS1, PITPNB, RTF1, RFX2, LRRC8C, NPC2, PCNX1, MGST3, SLCO3A1, NIPBL, NBN, EIF3A, ARAP2, SLC37A3, CELF2, CDH1, DDX3Y, STARD13, DDX5, ZC3H6, BLVRB, AGFG1, ABHD17B, MYBL2, FOCAD, FBXO30, SLC12A6, GNG2, TRIO, S100A4, MRPL18, YBX1, DNMT1, ZNF438, DDX52, MAML3, CTDSPL2, HNRNPA1, NDEL1, FNDC3B, IK, FOXO3, RIPOR3, SH3BGRL3, SLC22A23, DAAM2, WDFY3, LMBR1, BCL2, BUB1B, RACK1, HTT, ANKRD11, SSBP3, BMP2K, JUN, DDX21, ACTG1, USP32, NFKBIA, ERMAP, RAP1GAP, EHMT1, ERO1A, EEF2, GRB2, CNN2, NOP58, RNF19A, CITED2, C5AR1, POLA1, ARHGAP15, OLAH, MBNL2, HLA-DRB1, TRAF3, VOPP1, BCL11B, TAF15, ZFP36, ANKRD44, ABCB10, PTTG1IP, FAM117B, LIMK2, DYNC1LI2, RNF144B, LPAR6, EIF4A2, MYO5A, STK39, B3GNT5, CCNI, SLC1A5, MOB1B, INPP4A, ERGIC1, VIM, CLEC4D, DNAJC5, SLFN12L, HK2, APBB1IP, UBAC1, NATD1, PPM1A, SQSTM1, TBC1D23, CEP85L, LYL1, DIAPH2, RUNX3, LRRK2, DUSP2, WDR26, CCL5, HERPUD1, CMAS, SYAP1, RAB27A, TMEM154, ASAP1, PFKFB3, CFLAR, PPIA, EP300, FOXK2, GK, PHF14, ARPC5L, ATP6V0B, DAZAP2, PRKAR2B, WNK1, KDM7A, DGKH, SWT1, GMDS, SNX9, NFIL3, SEC62, DTNB, GYPB, GAPVD1, DAPK1, ENTPD1, S100A8, PSMA1, YWHAQ, PAIP2, CROCC, SPTLC2, PRDM1, TSPAN5, GALNT2, RB1CC1, YBX3, PRF1, SKP1, ATP5MC2, TLE5, LPGAT1, CLEC2B, CD83, PYHIN1, GGA2, TMEM131L, CWC25, GNB2, TMCC2, TMEM140, ACTR3, CERS6, BCL2L1, CA1, KLRD1, PKM, BRCA1, FGFR1OP2, HIVEP3, SPTA1, CD3D, MS4A6A, PPP1R18, B2M, TSC22D2, LCOR, SMARCA2, SH3KBP1, FHIT, TMEM63B, RABGAP1L, SSX2IP, ANKH, CAPZB, PRDX2, UBE2R2, JAML, VSIG4, IQGAP2, SOS2, PIK3CA, TBC1D1, TFRC, CASP8, PAM, NAMPT, CMC1, MED13L, SKAP1, ECT2, BSG, DPF3, MTHFS, XPO7, KLHL24, EIF1AY, TNIK, CREB5, RTN1, USP15, SLC36A1, ZNF451, RNF10, GLS, PPP1R16B, CHPT1, TGM2, ARHGEF37, DOCK10, DMTN, QTMAN, HSP90AB1, USP3, CD44, H2AC6, NCOA1, SLC66A2, FLOT2, ALPK1, TMOD1, CLK4, RNMT, GNAQ, CLIC4, TG, CD2AP, SET, FOXO1, ARPC1B, HSPB1, C2CD5, FCHSD2, STAG1, SLC11A2, LPCAT2, PLCL2, KLF6, SERF2, ZFAND6, TFDP2, ANXA1, TSC1, RALGPS2, GZMA, FUS, HMGB1, ATR, HMGN1, CPPED1, FCAR, TRIM10, SERPINB1, MAEA, IQGAP1, CPEB4, GPCPD1, TDP2, PHACTR2, TBCEL, ACTR2, ZKSCAN1, BACH1, CYBA, RAB11A, TPI1, ZBTB16, KNTC1, MICAL2, DISC1, DTL, IFRD1, ADM, EVI2A, SLC38A1, SULF2, NUDT4, ART4, P4HB, PIP5K1B, GLUL, CENPP, PIP4K2A, CMIP, SRGAP2, HERC1, WDR45B, YOD1, ARHGDIB, GNG5, EIF5, CBFB, BTBD9, EEF1A1, NF1, CEP152, SOD2, PER1, RHOA, TPST1, ARHGAP26, H3-3B, GPRIN3, CKAP2, VMP1, RTN3, HPGD, SIK2, NPTN, HSP90B1, ABCC1, MYADM, POLR2A, STIM2, POC1B, RAD23A, ATXN1, P4HA1, ZFP36L2, LYZ, STK11, BTG1, FOXP1, RBM38, ST8SIA4, EMP3, HSPA5, MYH9, RBL1, PRKCH, SPECC1L, GYPE, RIOK3, KPNA1, UBB, DCUN1D1, ARL4C, ENSA, SRGN, FAR1, TFPI, TXNIP, TRIM58, FDFT1, CENPF, NFIA, YPEL5, ITGAL, HMBS, PRRC2C, IRAK3, PDK4, PRKCE, CLCN3, LILRB3, MKLN1, WDR43, SPG11, MXD1, RELB, VPS50, PLSCR1, SCAPER, OSBP2, PPME1, RHOG, LYST, ANTXR2, USP12, SMOX, RAP1GDS1, LATS2, PEBP1, BRIP1, NCEH1, TLN2, LILRA5, SYTL3, CYTH4, CYTH1, AREG, SPAG9, PLXDC2, SRRM1, CLIC1, CTSL, DIPK2A, CHMP2A, PDK1, RNF13, DTHD1, ITGA4, LCP1, TMT1A, CHIC2, IMMP2L, PPIB, IKZF3, RNF145, R3HDM2, MSN, DCAF11, CEP350, INPP4B, CALM2, NUP153, TNFAIP8, FNBP1L, BID, PZP, DNAJC6, PSMF1, ARHGEF12, EPB42, CAT, TRAF3IP3, TUBB1, PXK, IGF2BP2, UTRN, SOX6, EIF1AX, PTBP2, VPS13B, EIF2AK3, GMPR, ACSL3, FLNA, FBXL20, IL2RG, ALOX5AP, KCNAB2, CTSW, ELL2, UBR2
